Paper: PMC7422586
Source: Rummagene, which extracts columns of genes from supplementary tables. Genes are given as human symbols even where the study used another organism, and not in the table's order.

Column: 12958_2020_640_MOESM1_ESM.xlsx-Sheet1-Antibodies
Caption: of protease inhibitors and lysed by sonication several times. These homogenates were centrifuged at **1**  Additional file 1
Genes (7): AKAP4, ODF2, ODF1, ACTRT2, SPESP1, GAPDHS, GAPDH

Column: 12958_2020_Article_640.nxml--Gene
Caption: in two independent biological duplicate groups were determined by protein labeling with isobaric tags **1**  Differentially expressed proteins in the sixth week after heat-treated group compared with those in the control groupAKAP4ODF2HK1CCINGAPDHSTEKT5FAM71BLRRC37BTPI1ODF1GLULSPESP1RAB2AZPBPACTRT2RSPH9FAM71AMENTACTL9CYCL1CYCL2VRK3ATP1B3FNDC8PPIL6SMCPSLC2A5PFN3TMEM190SPATA31D1DYDC1CD46EFCAB3HNPNPMCLGNCANXHNRNPA2B1XRCC6DDX4RCN2HNRNPUDDX39AHNRNPKNPM1DDX17UMODHNRNPA3SMC3RANBP1HNRNPLRANDHX15ELAVL1HNRNPFKHDRBS1HNRNPDSF3B3RBMXL2RBMY1CMYEF2REG3G
Genes (59): REG3G, HNRNPL, PPIL6, SPESP1, TEKT5, ELAVL1, RAN, DDX39A, MYEF2, GARIN3, ODF1, TPI1, PFN3, UMOD, HNRNPU, C1orf56, XRCC6, SLC2A5, HNRNPA2B1, ZPBP, SF3B3, HNRNPF, DDX4, CYLC1, VRK3, RANBP1, HNRNPK, ACTL9, NPM1, RBMXL2, HNRNPA3, RSPH9, RAB2A, CLGN, SPATA31D1, CANX, DYDC1, TMEM190, CD46, ODF2, SMC3, GAPDHS, CCIN, ATP1B3, SMCP, RCN2, HK1, FNDC8, HNRNPD, KHDRBS1, RBMY1C, EFCAB3, LRRC37B, GLUL, DDX17, GARIN4, ACTRT2, DHX15, AKAP4
